Paper: PMC11922654
Source: Rummagene, which extracts columns of genes from supplementary tables. Genes are given as human symbols even where the study used another organism, and not in the table's order.

Column: Supplementary_material-Suppl.1-s1.pdf-2-Unnamed_0
Genes (20): FAM161A, RAX2, TOPORS, MYO7A, PRPF31, EYS, KIZ, GJB2, PDE6B, CNGA1, USH2A, CRB1, CDH23, IMPDH1, RHO, MAK, RP1, BBS2, FLVCR1, CLN3
